Paper: PMC3390353
Source: Rummagene, which extracts columns of genes from supplementary tables. Genes are given as human symbols even where the study used another organism, and not in the table's order.

Column: pone.0040275.s006.docx-0-Gene
Caption: **Table S2**  Cell cycle deregulated genes HCV-cirrhotic tissue from patients with hepatocellular carcinoma. (DOCX)  Click here for additional data file
Genes (80): AGK, AHSG, ANP32B, APBB1, APBB2, AURKA, BAD, BRCC3, BTG2, CAMK2G, CAPNS1, CAT, CCND1, CDK1, CDK2, CDKN2C, CKS2, CREBBP, CRK, CSNK2A1, CUL2, CUL4A, CUL5, DUSP1, E2F3, EIF4E, ESRRG, EWSR1, EZH2, FBXO5, FGF1, FOXO4, FZR1, GPS2, GSPT1, HAUS3, HAUS5, HAUS6, HMG20B, HMGN1, ING4, INTS13, ITGB1, JUNB, KLF4, KPNA2, LIF, MAD2L1, MBD4, MDM2, MYB, NBN, NFE2L2, NFKBIA, NGF, PCBP4, PIAS2, PIK3R1, PIN1, POLD4, POLR2A, PPP5C, PROS1, PTOV1, PTPN11, RAD17, RAD21, RB1CC1, RBL1, RBX1, REV3L, RIC8A, RINT1, RUNX2, SMARCB1, STRADA, TOP2A, TUBB, TXN, ZBTB10
